Paper: PMC5071887 (part 4 of 12)
Gene lists read by software from the paper's tables and supplementary files (Rummagene). Names were converted to human gene symbols, whatever the organism studied; row order is not kept.

Column: srep35270-s4.xls-STAD_0_3_IMR90-Gene
Caption: Supplementary Table 1-3
Genes (2378): KDM5A HSPA14 PSMB9 NRIP3 RAD18 FAM24B SH3BP4 IQCF3 IFI44 ZNF337 MEN1 PRDM13 APH1A MEMO1 UQCRH GEN1 RIDA EPHA5 KLC2 UBL4B ACSM3 LHCGR RYR2 NARS2 LMO1 PRKCE LMNB2 NEK2 CD300LG PRSS50 ZNF699 SPRR3 SIDT2 CPT1B COPG2 ERGIC2 SSH3 FBXO44 CCIN MEPE FLT4 JARID2 PAFAH2 CD101 CENPV ESR1 SPATA12 OMP C1QB SESN1 FRMD3 INSR RNPEP NICN1 RHAG JUN PQBP1 MMP10 KCNA1 POU4F2 SPCS3 PARG ECSIT RPL37 TBCC FAM13C ZNF682 H2BC14 SEPTIN3 TRMT61A STMN1 KRABD2 MRPS14 SLC25A14 SCNN1D CNTN1 RHOT1 OR5AN1 VIRMA AKR7L EN1 COL5A3 CDC42BPG SELENOV TMEM222 PLSCR5 PHACTR4 CDH18 MYCBP2 S1PR3 PAK1IP1 SPRR1B ANKS1B NLGN3 DNAH1 RANBP2 KRT14 SUMF2 MLLT11 FDX1 RYR1 GSTM3 MYL7 C1QTNF3 CLCA2 NRG4 FAM76A TNFRSF17 CUL7 SLCO3A1 UCK2 VCAM1 IKZF3 CDRT4 DDI2 IFI27L1 ASIP BAALC WTAP HEATR5B LIMA1 TSGA10 RBX1 FBXO42 COL6A3 CPLX2 SLC38A8 CYP3A5 JMJD4 KLHL17 UBOX5 CHAD TRAPPC3 HOOK1 STYXL1 PIGM AKR7A2 ERLIN2 SCN9A TINAGL1 CYB5D1 DDX24 APOBEC3H KIF6 MOGAT1 PAGE1 RASA1 DHDDS GTF2A1 CACNA1G PPP1R1A CNOT12 EIF1 EIF4A2 TBCB PXDN NAV1 ADAMTS4 SPHKAP USP39 CAVIN4 HECTD2 CRIM1 GSPT1 DDX52 NDUFB6 RNF19B CCR5 LETMD1 YBX1 FBXW9 LMOD3 GPX1 OR2B2 ARL4A LONP2 ARHGAP42 F7 CST9 SPMAP1 ZNF260 GPR45 CMPK1 ISG15 DEFB113 KIAA1614 KLHL24 LEFTY2 CUX2 HYAL1 TACC2 SSBP3 H4C5 TEX13A YPEL3 SOX6 FCN3 KLF10 CCDC24 DUOX1 RWDD3 LYSMD1 SCYL2 ALDH3A1 BAZ2B FAM199X C14orf180 MTBP F5 DGAT2 AQP6 RNF144A RAD54L2 SMYD2 MSN ALG8 TXNDC17 FKBP14 DCUN1D1 ACOT6 GPBP1 BRI3BP DIDO1 RECK ESPNL GRIPAP1 NSUN4 BAZ2A CCDC126 DYNLT2B GRAMD1C GLMN MASP2 TMEM82 FMN2 CD160 EDN2 ALDOC TLCD1 FAM171B TMEM168 SAA2 RFWD3 COL7A1 LIN52 MSMB PPP1R14A CD164L2 ZNF136 SAAL1 KIF12 HCK TGFBRAP1 GHRL PCDHAC2 CTNS GLUL KIF21B BARHL2 SPTA1 EGR2 DLGAP4 MYOG CADPS CD151 MRPL24 TSPAN8 DENND2D SSU72 POLR1B MRGPRX3 TMPRSS11F TGFBI MED6 PSKH2 ATF3 GSC PLXNA3 LIN37 TMEM87B NXF1 POM121L12 OMG OR1S2 MAFB KIF1B CDC42BPB OLFML2B RAF1 NLRC3 LST1 ASB18 CEP43 EIF4G3 IFT172 HK2 PLEKHA7 NDST1 RDX DEFB114 PABIR1 NOTCH4 VRK1 RBM6 PCDH1 C6orf89 RCC1L VPS28 LAMB1 MUTYH KDM4B MED19 VASH1 DNALI1 MAPK14 CHD6 MRPL48 RAB6B HDLBP LHX5 FMNL1 MTR DDX19B ZBTB16 FOXL2 SOCS1 TST TAGAP SI ZFHX4 GDAP2 DPM3 CST8 ADARB2 FAM168A URB2 GPR84 OR51G2 FARSB PPCDC UBE3C PLBD1 ACMSD APBA1 CENPA IPMK ANO4 CELF6 OR5AK2 EPCAM ZNF165 PCDHA6 PPP2R5C C1orf210 DCTN2 TACSTD2 ARHGAP28 DIRAS1 MB RNASET2 DNAJC16 CTSW DNAJC4 TAMALIN CDK14 WWTR1 ABCG8 GTF3C1 UBXN7 PCDHB5 KRTAP3-3 UPF2 OR51B4 TEX44 TIPE2 GAP43 E2F7 RLN2 BTBD9 FBXO10 COQ10A PSMB4 IL17REL CDC14A ETNK2 HAX1 TCIRG1 PLK4 SRCAP SH2D5 CEP57 SLC4A11 HYI SLC25A35 PDE7B RETN ITM2C DHX38 FOXF1 NOS1 ZNHIT3 NSFL1C COL4A5 FKBP1A MREG IKBIP SLC9A1 UBA3 CLCA1 FAM169A ZNF93 RP1L1 PDZD2 HOXA10 SDK1 FAM76B SP5 BNC1 SPINK13 LPAR1 DNAL1 FSHB IFNA13 B4GALT2 PPHLN1 ATP1A1 PTPN11 GNB1 YTHDF2 TNFSF4 LRRC59 H2AC20 XCL2 RINL TIPE3 F9 RPL24 TRIM39 ZNF24 TMEM45A PLPP4 BIRC6 ALK FOSL1 ZNF653 GBF1 FNBP1L DNM2 TAF4 FNBP4 RPS14 GOLM1 KRT83 KIAA0319L ERAL1 GRM3 PGAM2 MED1 KRTAP4-12 IFT54 THOC6 CALN1 ZBTB9 CD1E S100A6 RRAGC CDRT15 PRKG2 TTLL7 CORO2A DEFB121 C2 CD164 NAA50 SLC35A5 TIA1 RPL27 AUTS2 GAS1 XPA LIN28A GPRIN2 DYRK2 GNAT1 SACK1H MYL1 C3orf22 LAMA2 ASB3 MICOS13 ZNF189 GPSM2 DOCK4 PCDHA1 MATK JPH2 MAST2 ZBTB7B ZNF433 LSM10 CD44 ACAD10 GBP5 DNAJC13 PLA2G2D C12orf43 ITPRID2 FBXO16 PDZRN4 MS4A12 MORN1 CYB5R2 OGT RUSC2 CNIH4 NAGLU PTPRCAP FRRS1 SLC71A2 LHFPL3 SEC16B NBPF1 CEMP1 CYBRD1 LSS FLNC CCNB1 PROP1 CFAP299 TNP2 MEAF6 KRTAP5-10 KCTD21 CNOT9 PPP1R8 XYLT1 POM121C ITGB2 GCKR FGD5 OBSCN CAND2 RCOR1 APC2 CNBP TAS2R39 ALDH3B2 XKR4 CPT2 UBQLN3 POLR1H WDR54 WDR64 RPL22 MTOR RNF24 AP4B1 TMEM41A PDXP ATP6V0C CFAP65 FAM187B KLHL4 NRBF2 ZNF705A RFC4 NMNAT2 TMC2 R3HDML HS6ST3 TJAP1 PCARE C11orf42 POLE SLC25A3 SLC7A9 TSPAN33 ZFX IGFBPL1 AGPAT3 OTOF RHOD APCS HAPLN2 S1PR2 DHODH BAP1 NMS RMND5A VANGL2 ANKS4B TLNRD1 CYP27B1 SMPD3 SART1 SUB1 RNASEK YRDC BCL2L11 SHPRH CDH12 ESPN ZSCAN10 GPR22 ANGEL2 CHST5 TRIAP1 KCTD11 TMEM229B DNAJC22 ENTPD5 OTUB1 ZBTB24 CAMK2B OR4B1 OR4C11 LCA5 NALCN PWP1 RNF41 CYP24A1 IL23A PRPF40B LOXL3 AMBRA1 ST8SIA2 OR5D18 ATRIP DTYMK NR2F1 SUOX YWHAQ GTPBP2 CDCP2 SSR2 CLEC18C RGS4 MS4A14 TEDDM1 NDUFS6 SPIC SNX17 CLEC3A ZCRB1 SDHC FMO1 CX3CR1 TRMT112 FAM153A CCDC125 TIPRL DNAJB9 CCL3 SYNC OR5I1 GYS2 WDR90 ITGAM TRIM52 TAF1C ECT2L ARID1A HS3ST3A1 OR4C13 CFAP107 APOLD1 NR4A3 NECAB2 UQCRHL F10 CCNT1 RFTN1 LMO7 MAP3K4 GSTA2 CNNM1 SLC30A3 GLRX2 HR HEYL ERC1 UNKL FLRT3 BMP2K CCDC43 TTF2 IL17RE ATP23 ATP5IF1 AHSA1 ESCO2 ARHGEF11 VAMP1 KCNA4 ZDHHC18 CSTF2 TMCO2 ALG9 SEC61A2 PGM5 TOMM20 ANGPTL1 REG3G ANKH ARHGAP39 MYL3 IGFBP1 ZNF48 MAP6D1 CLIC3 COL6A6 CSRP1 CCDC51 HERPUD2 SEC61B ILF3 TXLNB CNN2 GTF3C2 CASZ1 GNB5 CHST1 GP9 PRKCQ NXPH1 G6PC3 S1PR4 ZNF829 DACH2 AHR PLCB1 PRRX1 NPS PYGO1 S100A16 OVCA2 PRPF38A AIP COL4A1 CUL4B EARS2 TMEM69 GPNMB TPRG1L FBXO43 CLCNKA EPHB4 PTPRR IL5RA KMT5B PCDH20 CAV3 IKBKE SHB CORO2B SPSB1 CCDC190 FNDC5 CDK18 TSLIG1 STRN CLDN25 GLI3 PENK HSD17B13 THOC2 ALG1 PSAT1 FMO3 GALNT6 LDHA PTCHD3 XKR6 AKR7A3 USF3 PGM1 AIPL1 CCNK CRPPA CDK2AP1 CSF1R PLEKHG7 CDC26 OR51B2 ILRUN RSAD2 CST11 FBXW12 ZG16B BCL2L10 OPN3 SMC5 CLDN18 C21orf58 CHKA NDUFB2 MYO19 PIGO IMMT CCDC88C CLVS2 BAG2 ARFGEF1 LHX8 REG3A CSTF3 RGPD5 SCGB2A2 VSNL1 VCP TRIM46 ZNF655 ZNF585A SHMT1 LRRC42 FZD3 TOMM40L MRPL37 TFB2M SOX5 CKAP4 CCL23 FSTL1 ERCC3 TAAR1 C2orf69 GGA1 SYNGR3 OR8K3 CDH3 NHLRC4 XKRX SMOX DST TATDN3 KCTD12 C10orf67 RHOA OXNAD1 KCNE3 PRR5 APBB1 CFLAR SLC38A2 MCOLN3 PGD ALAS2 CACNA1B ITGA3 METTL6 ANKRD11 S100A2 WT1 CHCHD6 LGALS9B USP21 SLC8A1 ESRRA ZDHHC1 OLIG3 FKBP4 ZNF782 DRD4 HSD17B7 TMEM37 DAP3 RLIM DNAH10 SNX29 PABPC5 TRMT61B GUCY1A2 APOL5 SPRR2D CUL9 KLF4 SAA4 STARD3NL DNASE2B DNAJB2 RIPOR1 CDK13 LYZL4 KIAA2013 FUCA1 CFHR2 ABCA13 IFNA2 CNNM4 PGCKA1 SP6 BICDL2 MTX3 RSAD1 ZPBP CDK5RAP3 OR5T3 CABP1 PIN1 PRAF2 CDK11A AR RGS21 ZNF408 MRPL1 PRKCSH CTCF PSMD4 LPGAT1 AP3D1 FSHR ITPRID1 PPP1CB ELMO2 SLC6A13 FBXO3 SGTA PAQR6 PAPOLB NME3 ZP3 TMPRSS12 TCF7 PLEKHH2 ITGB3 NOS1AP MRPS12 H3-5 NANP SGPP2 CARD16 FKBP10 MMRN1 C1QTNF12 SLC43A1 INTS3 ASGR2 HPF1 CCK GJC3 KRAS FLVCR1 PHF23 TEAD4 DYNC1H1 TAS2R8 KIF1A PSMA1 PRKCZ PIWIL1 MCOLN2 SCNN1B PRM1 SERPINA7 KDM4C KHDRBS2 CREB3L1 OTUD7B RABIF OR13C5 STK31 RAD52 DEFB118 HES3 TRIM6 PCBP1 ZMYM6 PCNX2 KLHDC8B RPL23 G0S2 MUC5B TMEM116 SRMS FAM24A ECHDC3 XRCC5 GSDMD GPR62 RCAN2 FOXE1 MYLK3 S100A9 CIMIP6 CITED2 ATE1 GLP1R ARG1 ITPR3 CKMT1B CDC16 UPP1 GJC1 PRODH2 HTRA1 ABCB9 ODF4 ADIPOR1 STARD7 TAF13 SLC28A1 NSL1 OR6K3 RTTN TPP2 LRRC7 LDLRAP1 LRRTM1 NAB2 NME7 SYBU NETO2 MMP19 DPPA3 SH2D6 WASHC3 ATP1A4 HPDL SLC25A23 STUM TRARG1 MGST3 TM4SF18 WHRN THSD7A OR6B3 SFXN4 PRSS33 PIK3R2 TMPRSS9 LSM3 SLC23A2 CTDSP2 PARK7 CLPS LGALS9 TENT5B APOC3 PIGU OR52N2 NDUFA11 OR56A3 DGKZ NEK4 PCMTD2 S100A3 ZNF791 GPATCH3 AIMP1 FOXK1 C10orf53 SNX1 EVC2 HIP1R SFPQ EFHB RRM1 CA8 ZC3H6 ANP32A CCDC12 MPP2 ADAMTS20 PPP1R2 TRRAP PTPRN2 TYW1 FLVCR2 SIRPA ZNF516 CTNNBIP1 P2RY13 PHF14 LGALS7B CDC40 HAUS5 FGF11 CIAO2A LRRC8D SPATS2 METTL9 IGF2BP1 TMEM11 DES FUT5 GRHPR CHD4 TIGD5 CDKN2A GPHN CALML4 DNAI4 C3orf62 SEPSECS IGHMBP2 SH2D7 ELOVL4 ANO1 CABLES2 TJP3 DSN1 WNT4 DAB1 PDCL3 CADM3 ARHGEF18 SLC44A1 CCNB2 ERBB4 DGKK ECE2 DCHS2 KRTAP5-11 ANKRD24 CD68 BLZF1 OR6N2 LSM4 FER PON1 ZBTB12 MAPK9 INHBE THAP10 ADARB1 FRMD4B RMC1 DYNLT2 MED16 OR8H2 TSR1 NEK11 DLST PIK3R6 KHDRBS1 RACGAP1 BTC KLHDC10 SLC7A6OS AGAP4 SACK1A DNHD1 EVX1 PRMT6 ZNF80 NAXE AKR1A1 FERRY3 RHOXF2B ORMDL2 HCN3 S100A7 OR5L1 TUBA1C CLDND1 ZNF713 MED12L EPHA1 RAB4B LRP3 FIGLA PHF20 FAM135B RASGRF1 IFFO1 OTP CCL7 ANO3 SBK1 MSH4 ITGA2 TSTD2 TENT5A SELENOO C8orf76 ART5 DGKE POLRMT CYB5B CNTN4 TRAFD1 DENND5A GABRA1 PRPF40A S1PR5 UAP1L1 CTDSP1 RIOX2 TIMCC GATC TGFBR3 MARK2 HIVEP1 CARTPT RHEX URGCP TAS2R30 MYO1H ZC3H8 PPP1R15B TEKT4 COG7 LTF STEAP2 FCRL3 THRAP3 CAPG CHIT1 SLC44A2 CHRAC1 HMGN2 MYOM3 NDUFC2 DCTN3 CCDC74B GOSR1 ACER3 RSPO4 UTRN PTPRD GPC3 DAGLA PTP4A1 TIMM17A LCE3E DDX56 TECPR2 EXPH5 PRAMEF1 ADAMTSL1 VPS72 KTN1 BLMH FAM53B HYAL4 FAM181A ACCS PEX11B ARRB2 LRRC40 CA13 BBS1 TP53 RHOBTB3 MRPL33 GRAP2 AGBL2 E2F2 SYT8 CDC42BPA UNC45A DCAF12L1 OBSL1 TAS1R3 UBE2Z LRRIQ1 TXNIP POLR2A C19orf33 GLIS3 PTPDC1 CCDC136 ATP2C2 GOLGB1 BHMT TSSC4 MAN2B1 ACO1 BCL11A CCN2 ZFC3H1 COX7A2 GLRX HGFAC CCS DNAAF9 PLXDC1 PTPN4 RGS12 UNC5D PLIN4 BCAR3 THRSP PEX12 ZBTB11 VASH2 ZNF7 PCDHA11 IMPDH1 IYD EIF4EBP1 PASK GPR149 SEMA6A CCL27 OR10R2 MSL1 RIN2 ZNF626 TPMT OSTM1 NPPB APEX2 DCC GTF2IRD2 PUM1 TSPAN4 TBC1D3B RBCK1 GPC1 SELPLG ALKAL1 PDE6H CDC42SE1 MAPK3 OR5D16 INTS5 SDR9C7 PNPLA3 ZNF30 CRABP2 SBDS TAS2R41 CELSR2 NKAPD1 TMEM54 FKBP7 ERMN CASP9 PLAAT5 PTP4A2 COG8 RAD51AP2 CNPY2 COBLL1 ESYT3 UMPS CDH4 SLC30A2 NMB SYCP2 SOX4 ATP1B3 PAAF1 NOBOX PCDHB3 ATF7 SDR42E1 CDH15 FBXW4 ALKBH8 DEGS2 AQP9 ARFIP2 CD48 GNLY GUCY2C SNAPC3 DOCK3 RBKS BCHE HYAL2 UCP3 GIMAP7 RBM43 ANTXR2 THG1L TLE5 SMC4 GAS2 PRM3 IRS2 TMEM126B FBXO36 NOX1 CENPF IQCN KRTAP1-3 DNAJC7 ERO1B GTSF1 OR5W2 MPZL3 UNC119 SERHL2 EPPK1 RAB21 KLRC3 RBMS1 SLC67A1 PRG3 OR7D2 FMOD TMEM176B CFDP1 KCNK4 CCDC34 GTF2I EFNA2 IMPG2 AGMAT TREX1 COL8A1 ACAP3 THEM5 HIPK4 NEUROG3 TBC1D15 CNTD1 GPR65 LGALS1 SSX3 EBF3 PHF21B CAVIN1 TNXB INS-IGF2 DGUOK GALNT5 DOP1A PDZK1 PTAR1 PLOD3 FGD1 IPO5 CPD SLC3A1 SERTAD4 EIF3I DDIT3 BTG4 SEPTIN14 ATG7 PDCD1 HSD3B7 GAPDH GSTP1 TRIM44 RAN PEX39 VIPR1 IL33 GDAP1L1 LRP1 MCHR2 NPBWR2 CYP2E1 AKNAD1 CDH9 OPHN1 BTLA DUSP9 PGA5 LAX1 DCAF12L2 GTSF1L ARHGEF3 FAM151B LAD1 ATP5MK ZFYVE28 NSUN5 BORCS6 YWHAB APEH FLG2 FAM149A SFXN1 CTSE EXO1 PREX2 ADH7 GGCT SRGN MPHOSPH6 PIAS3 PRDX5 HAAO LIX1L TRPV1 CCL24 C1orf87 AGR3 ATAD3C YARS1 MBLAC1 TEAD1 MAGOHB PPIL6 GATA5 EEF1A2 SHANK2 PLEKHA6 ABHD6 KCNS2 CYB561D1 AKT1 CD5 PSMB8 IFNA16 USP37 MGLL PEDS1-UBE2V1 PSORS1C2 ADORA1 ZEB1 LRRC41 HSPA1L MMAA WDR17 HEXA CAV2 CSF1 BOK ATXN7L2 PCSK1 IDH2 PTPRZ1 TEAD3 XRN1 EPHB1 PARD6A TSHZ3 CATSPERT SNRNP27 NR2C1 OR5B2 ZNF646 BEST1 CENPE HS3ST5 APOA2 H2BC21 CD63 XAB2 IGFBP3 XAF1 CA3 MSH3 KDM5C RND2 PTGDS ERCC5 TMEM9B LYN MYBPHL ZBTB41 DEPDC1 NF1 CHTF8 ZNF512B SNAP91 TFCP2 PINK1 ZFHX3 GPR156 PHF10 RAP1A KCNMB1 TGFBR2 GZMK NANS FUT7 MARK1 NRXN2 EEF2K PLIN1 ADORA2B CDYL2 TOE1 HUS1 SRRM4 B4GALNT4 VMA22 PTPRG TTLL9 CNTNAP5 CEBPG ZNF282 C1orf146 FIRRM DKK1 UBE2G2 RAB11FIP2 PRDM14 ANGPTL5 FBN3 NOB1 DCAF5 TBL2 ZFYVE1 CCL15 TAOK2 CASQ2 TREML1 PROX2 UBE2R2 MNT NAV3 HOXA11 PIWIL4 PLXND1 EDAR HEPHL1 ANKRD39 SYNM IARS2 SLITRK6 SLC6A11 RFX3 OR4C12 TGFA MBTD1 MMP3 GLIPR1L1 BHLHE41 POLR3G FMO2 FAM20B SMAD4 IER3 S100A5 TMEM59 UPK3A PLAGL1 SULT1C2 HS3ST6 SFI1 CASD1 PFDN2 HASPIN RFC2 HIVEP2 EIF5A AHNAK NPVF KLF11 LRRC8B SCO1 CDSN PSMB3 KIAA0408 TXNDC11 ENTREP3 UEVLD RADIL DNASE1 CRNN SH3GLB1 LAMB2 TAF6 INTS7 PTP4A3 SOX2 DNAJC5B ZFR WDR25 GUCA2A SUN3 NEK8 ERBB3 SEZ6 PRDM4 ANAPC13 PAX7 HAPSTR1 SPP2 SLC39A1 RABGAP1L PCDHA4 PIGV ODR4 VAMP4 JAKMIP1 ZNF383 ALX3 CNTN2 OPLAH NDUFA12 RDH5 BAMBI NDUFB8 TDP1 TICAM1 GALNT13 ZNF689 ZIC1 H6PD RAB5A FGD3 DIABLO EIF2S2 HDGF USP4 TUT1 LDLRAD1 HSPBAP1 IGF1R TMEM50A MAGI1 HMOX2 AKT2 ACACA ATP2B2 PUSL1 MFHAS1 ZNF557 CDK19 EEF1A1 ANKRD34B ATP2A1 UBE2H WNT5B OR5P2 GATM CHRNA10 TMEM196 ADRB1 MRPL23 PHRF1 DNAAF10 SYT16 DPP9 PUS7L NMI ADGRB1 EN2 RNF11 ARHGEF2 PCDH9 ZNRF2 SH2D3A GDPD4 STAT5A NDUFA6 NT5M ELOB PDHA2 LRP4 OR2D3 KAT2A KCNQ1 MARCKS FZD5 MS4A6E GDE1 RAG1 UGT8 GMEB1 RAP1GAP POU6F1 HLX CR1 BANF1 CRCT1 MYH9 UGT2B11 PPP2R1B ARL8A ARGFX MAP4K3 SLC60A1 KMO ZC3H10 LCNL1 CDC27 ZNF442 VASN CDHR4 LAMC2 ADGRG4 MACIR ALG3 SYNE1 UTS2 RPL8 SPTY2D1 KISS1R AADACL2 SMC1A ALAS1 PML CH25H LRRC34 ZNF334 LRRK1 TBCE RUNX2 MAT2A TMCC3 TAGLN HERC4 LGR5 KIDINS220 PEX5L ZNF318 RAG2 FILIP1 H2BC5 SIKE1 ARG2 COL27A1 MARCHF9 THSD7B CRISP1 AGFG1 APBA3 AADAC DUSP3 OR4C15 IFNK PIP5K1C SLC10A1 ARFGAP2 PDE4B RXRG OR5A1 PPP1R10 OR6Y1 PRPH HSPB1 MERTK ORM2 ZNF280C WDR5B NADK MYO5B COMMD10 SF3B2 ASPA SNRPE ZBTB20 NKX6-2 CAMP LYPD6 PSMA5 FABP7 SLN TERF2 MPP3 ALKBH5 APLF OR52E4 CFL1 KIF26B MAP1B IRF7 COQ2 CCRL2 PABPC4 XAGE3 SLC17A6 RFX4 GRIN3A SUSD5 ADSS1 RNF115 RFLNA DNAJC6 ATP6V1G3 MTAP TSC22D2 ARPC5L APRT KHDC1 GPBP1L1 UROD KRTAP5-6 ABCF2 SUSD3 MYH7B SMAP2 ACTL6A LUZP1 CNOT8 RPA2 HPCA DNAJC27 PDLIM5 MAP2K7 HOXB13 ELOVL1 GATA2 PRDM8 RNF32 FAT4 MS4A1 ZCCHC17 CYP2J2 IL1R2 STOX2 MBLAC2 RHBDL2 AFF3 TPCN1 FAR1 CTRL MAP2K1 CD1D NNT REG4 H3C13 SFN FYTTD1 ERC2 ANKRD26 NUP107 REPS1 NUDC COL20A1 GPA33 PLAAT4 AMPD1 TMEM216 ZNF568 MAGOH ECM1 CAD SAGE1 ACCSL ELAPOR1 CTH UNC119B SIK2 FGF19 DYNLT5 ZNF484 OR10V1 TAS1R2 OR5H6 PLRG1 RASEF SENP7 ATP13A1 PIKFYVE NNAT TBC1D2 LDHD C18orf21 CCDC39 DDX21 FAT2 CREBBP ACAP1 NPTX2 MOGAT3 CRYGA CARHSP1 GMCL1 SCN2A RANBP10 CDHR2 DHX58 RBM7 PLXNA4 LGI1 C9orf153 NELL2 SERPINF2 LIMS1 PCDHA3 PCYT1A STRC MBL2 SCYL3 CYREN UNC13A CENPK CFHR1 SYNGR1 ZSWIM5 HSP90AA1 MEOX2 DTNA CNPY4 SFT2D2 COBL DYNLRB1 FOXR2 CFC1B PCNP ZNF257 ESM1 ANKAR RAB3B GOLGA5 PPARG ZNF208 ETV3L FAM120B UQCR11 CYP4V2 CD4 PDE6C MARCKSL1 RHBDL1 DCAF1 COL16A1 AK5 SLC35B4 ARHGEF15 ZP2 CCND2 SCGB1D1 PMS1 MYOD1 MAN2A2 RBBP6 TSHB PLA2G12B EFHC1 RAB13 SPESP1 NOMO3 C1orf54 CFD TET1 TIGAR PODXL SSPN UBE2V2 H2BC17 RBM25 BFAR LSAMP ADAMTS9 ZNF232 PLEKHM2 VWCE GPR150 GCSH IL1A PARD3B RNF121 PRG2 EMB PTPRT GPR37L1 ZNF793 ARHGAP20 WDR27 VPS26A MYLK ZNF607 NUDT7 ZNF16 KRT34 KCNH5 NOL9 BLOC1S1 SNX32 GNB3 ZNF747 G6PC1 CETN2 SLC22A11 STX2 CFHR3 ITIH3 SBF2 NUDT22 TYW3 GTF2H1 CWC25 SRA1 UBE2N ANP32B ANKRD1 PCDH19 KLHL12 AQP12A SSTR4 LAMA1 IL20 B4GALNT3 LAMA3 VMA21 SH2D1B EPHB3 LCE1F H2AC25 CADPS2 HMBOX1 GLYATL1 PLCG1 RGS6 ATF7IP SCCPDH OR4A5 GSTM4 TGFB1I1 PPDPFL NACA OR52I2 SCN1B ZAN ZNF98 DEFB1 F2R ASH1L CD8B CALHM5 TIMM9 EIF3L EXTL3 ABHD14B OR3A2 DENND2B NOG CREB3L4 C1orf50 TMEM120B CRYBG3 PTDSS2 ZNF77 BTBD8 PARP10 GINS1 LCT HEPACAM2 SKIC8 CACNA1C PDPK1 TAF12 ZNF213 IL13RA1 DDX55 NFE2L3 F3 RABL2B PARVA SCAMP3 SEMA6B ATP7A LCE3D FGF5 ISCU FAM162B H4C13 GSTM2 B3GNT7 CCDC28B P2RX3 TMEM40 MINDY4 DUS4L RAX ALDH3B1 C1QL4 VIP TRAF6 ZNF639 NEURL4 ARID2 ITGAV GTF2H2C COX8C AMY1A CA10 ST3GAL3 SLITRK3 RBIS TCF7L2 ISM1 PELI1 ARPC1A SLC2A7 BRSK2 GBP7 ST8SIA5 DNAH5 MYH13 ELMOD2 HHIPL1 RIC3 KCNH1 CSF3 TMEM42 GABRG2 PON2 CYP2C9 ZBED4 TNFAIP3 DNAJB6 RPL11 ARNT UST TPR H2AC21 NLRP14 MAP7D1 OR4A15 ANKRD28 FANCC RGMA MAP3K6 PGPEP1 GCN1 MS4A5 TTC9 CELA3A SCNN1G PSPN ZNF831 MAP2K4 ZWILCH NOP58 MAD2L2 SPATA21 IFNA17 FLYWCH2 DAO CREB3 CTLA4 BMP7 CHST2 PDIK1L CD27 FAM174B LRRN4CL ATG12 USP43 SPRR2A TDRKH COX7A1 PDE2A CIITA C1orf52 PLD6 RAB25 PDE7A USP35 OR10X1 CPXM1 PTH RBP7 SLC6A17 CCNC GJA9 ARAP2 CHRND MAP6 CIMIP2A CRTC1 ZFAND3 DVL1 RUFY4 RPS18 GCNT2 MFAP4 ANAPC1 C1orf21 PPIC UBE2U NOLC1 FIGN MRPS18B B2M GKAP1 ATP5PB OR10A5 DHPS PDE1C TTC22 CDC6 CADM2 MICAL2 TNR PAQR3 SAMD4B TMF1 RPS6 SHC3 GDF7 TNIK KLF5 TNFSF12-TNFSF13 PIRT B3GALNT2 XRN2 ZNF217 FTMT ALKBH6 KPNA6 FAT1 C1QC ARHGEF19 KCNH8 CFAP276 CCDC86 EIF3D RPS6KA1 UNC93B1 TMEM203 ATP4A MPPED2 GON7 PPIAL4G DHX57 FA2H ARFGAP1 CAP1 TPRKB NR1D1 ITPK1 SHISAL2A RGS22 MCM3AP EFHD2 JAGN1 NME6 CYP26C1 UTP14A THAP11 CLDN3 UCHL5 AVPR1B RAD54B LONP1 ALDH1L1 NFASC DNAJC1 CDK5RAP1 DPP6 HOXA1 ETV4 DIP2B KCND2 ZMYND10 SH2B2 CRYAB MAPK11 EIF3H TH SLCO5A1 RILPL1 RNF20 C22orf42 GRIK3 MCM2 CNGA2 GLI4 MLLT1 NKAIN1 CPXCR1 TMEM17 RBM8A ATXN2L SERPINB7 PABPC1 CDKAL1 PGBD3 BTRC SACM1L NEDD4 ICMT IFNA4 NECAB3 STXBP3 PPM1G TTC23 PLD1 C15orf40 FASTKD5 EEIG2 EIF2B3 UBR4 TRERF1 KRT32 TRIM48 CDCA8 GTF2IRD2B SNRPA VPS29 TREM2 DNMT1 NTRK3 SLC25A34

Column: srep35270-s4.xls-UCS_0_2_IMR90-Gene
Caption: Supplementary Table 1-3
Genes (1793): SNCAIP FOXN3 PARP14 SLC5A7 SLC25A39 TIMELESS CD248 TRIM17 KAT7 ALDH3A1 RFC4 ASB5 H2AC20 INSC CYP1A1 KCNQ4 MAGEE1 ABCC1 MTMR11 ERBB2 BFAR IPO7 ZNF22 STAMBPL1 NF1 FRMPD2 CHD5 PLXNA1 FCRL5 ENC1 EXO1 SLC26A3 PRR23B CCDC141 DNAJB12 ARHGAP9 RYR1 EIF2S2 OR13C8 MPHOSPH9 OR2S2 DOCK4 EIF3B LCE2C GARIN4 UGT2B28 ZFP82 ABCD2 ZNF493 IQGAP2 POLR2J3 RBBP9 OPRK1 APLP1 SGK1 OR2C1 ATL3 ZNF425 GPAT2 SCN3A LINGO2 SLITRK3 UNC13C KRTAP10-8 SNRPC SULF1 OR51G1 STAT3 MSH2 CRTC2 MACF1 ZNF700 SUMF2 ZNF780B LPP SCP2 CRNN NUB1 SBK1 TSPAN33 EXD3 CBX5 GIT2 ANXA10 RLF MINK1 NUP43 EPB41L3 INTS11 CYP4X1 TEKT4 KCNK5 CKMT1B LEFTY2 RPS6KC1 GFOD1 OPRD1 DENND2B TBC1D9B OR9Q2 PABPC1 E2F8 NCF1 AP5M1 POLR3D ABCA13 ASXL2 VSX2 GABRR2 CACNA1B RPTN TRPV4 SUCLG1 IGFBPL1 AKR1C3 PELI3 LMOD2 H3C8 CILK1 TCF20 GOLGA7 GEM DNAH8 NUAK2 NAA15 BTRC DHRS7B RBM28 TMEM63A CEP72 LIG4 ARHGAP27 PHACTR2 LRRC46 TSG101 ITGA10 MPZL3 COL9A1 NCAPG2 PKHD1 RIMOC1 CASR TADA1 CYP4B1 EEF2K GALNT2 RASGRF2 ATM BORCS6 ZNF80 PCDHB5 MCM2 MYH7B LPIN3 ALDH3B1 LRRK2 DHX9 NAT16 KNDC1 TRMT2B PRSS58 LRP1 FGFR2 DRC4 HGF NUP210 PCDH15 KIFBP CDHR2 TNIK LMO3 GNB1 ARMCX2 SLC7A3 EMSY BRPF1 RASSF7 APC2 TRIM56 RPA4 PHC3 LCT NR2F2 SLC39A9 SACK1G LPA PURB COL20A1 A2ML1 COQ8A MPRIP SLC22A3 NAPG NPAS4 KAT2B RNF150 CAVIN1 ARMC3 IMPDH1 ADAM17 PFN2 ECE2 OR4C16 SLC2A14 LRRC4C KIAA0319 ACACA NOXO1 HECW2 STK16 ZNF536 SGO1 DPF1 RAB39B MIOS PYHIN1 KDM2B IFI16 PHF3 ADGRE1 SLC35G3 REXO1 PHC1 ZNF107 PKD1L1 OTUB1 MKX PIK3C2G HBP1 ZNF735 USH2A DSTYK ACVR1B CYP1B1 CDH22 TRPV3 ATP8B4 RXYLT1 FLRT1 HFM1 ACVR1 UNC13B LAMA1 GCC2 OR6V1 LGALS9 TPX2 KCNA4 SRCIN1 B4GALNT2 HPCAL4 BTN3A3 AHDC1 CSF2RB SLC16A12 VMA22 SLC38A5 CCDC107 TNKS SYNGAP1 GNAS HP1BP3 SCN8A UMOD RO60 CRY1 ACOT12 EDIL3 ZFP36L1 RNF182 INAVA GALNT3 MARCHF2 ANKRD13A SCN10A TBC1D8 FOLR3 ASIC2 DHCR24 ADAMTS7 GPR63 ZNF654 FAM168B SLC25A27 ZC3H3 CCR3 DST SARM1 MMP21 ITPR3 MYF5 ZP3 FNDC5 GMIP OR1A1 MAPK6 PAQR6 TMPRSS13 GPR61 ZC3H11A ALG12 CHRM3 JMJD4 TNFAIP3 LRRC43 GARIN2 SHQ1 OR5D14 SCYL2 DOCK1 NR4A3 COL3A1 MYOF VIRMA SFMBT2 SYCP2 FZD2 LIAT1 ZNF862 CLIP2 ZNF174 TGM4 TMEM81 OSBPL6 HECTD2 PLCB3 LIPT1 VPS53 SUPT6H ASPHD1 MAEL WDR35 SYNE1 SAP130 ZNF573 RAD54B AKAP13 LRIT1 SLC6A12 CTNNBL1 TPRN TGFBRAP1 XKRX CNTN3 AARS2 MYO5C F5 AKAP9 ARFRP1 ADGRL3 LUM MYBPC1 SYNGR3 TOB2 CYP2A7 ITGA5 HELB MORC1 EHBP1 RTKN2 DHX8 CNTNAP1 SGIP1 CPSF2 IRS1 RAPGEF3 ATOSA WRN EXPH5 XPO6 SLC43A1 PML KCNC4 OR2A14 GTF2H1 IGFBP1 KRTAP4-6 NPR3 MYO1F SLC71A2 LRRCC1 MYH3 HIVEP1 COL4A5 TTLL3 ZFP57 PASK LHCGR ZNF384 CSRNP1 HSPA4L KIF1A ZNF683 SPTA1 PKD1 UBE2G1 ADGRG7 HEATR1 OR4A47 ANKLE2 HPS6 FIGN DHX30 BTNL8 CNTNAP2 FRRS1 TFAP2E SLC25A3 ARK2C RETSAT PRRT1 WNK1 SEC22B LIN7A TUFM CST2 LIPH GEMIN5 ULBP2 DHX57 TTC22 XYLT1 KCND3 FLYWCH1 NAPEPLD ITIH5 EP400 RIPOR1 ROGDI ECEL1 CAPZB CNPPD1 MRPL11 ZNF207 NSD3 DCST1 HSPA6 MAB21L4 PXDNL GINS2 PTP4A3 PLEKHG1 SIX4 LRP3 TLNRD1 NSF SIN3A NBPF14 AGRN ARRB1 CX3CR1 PROM2 MYO7A AKAP3 ARL15 GABRA4 PNLIPRP1 NFAT5 GTF3C2 PROKR2 SLC4A7 GAST PI4KB SUZ12 CCDC190 LYST TRRAP MGAM KCNH2 GRIK3 FCHSD2 TMEM43 ADAMTS2 SEMA6A ADAMTSL4 NCKAP1 AIP KTI12 MRPL37 MCHR1 ANKRD11 NYAP2 FRAS1 DNAH7 CAMK2B DPY19L2 SMC6 CRYBG2 TTLL12 ZKSCAN1 CTU2 PDIA3 COPB2 DDX56 NAV3 FBXO45 MYOM3 CCDC148 CTCFL MYO15A USP42 XDH TDRD9 DNAH2 SDC3 FAM90A1 VWF MAN2A2 DCT MYO1G OXGR1 OLAH OR5AS1 SLC35B2 CNOT4 CA13 SPATA16 SLC35D3 CACNA2D3 PIP4K2A WNT5B TRPM8 RBM26 BRD1 SUPT5H DERL1 KIAA0753 SLC66A2 WAC FANCD2 PLK3 SERPINH1 NID1 WWC1 DNER REG3G MGLL CHI3L1 HDAC6 RNF151 KRIT1 KLC4 LYPLA2 KLF16 SLCO2A1 RNF113B CHST3 CYP2E1 ALKBH2 MGAT4A SLC34A2 GNAQ ZNF775 FGD6 MYPN AFF2 WNT4 CLCC1 PBRM1 ZXDB PPP4R3B PUS7L SHISAL1 CHST2 LRRC8E MAML1 POTEA FSCN1 DIP2A DHH SPON2 ZZZ3 EPB41L2 ARSJ RIC8B PLD3 OPRM1 SRM PDZD2 MYBPC3 OR4C12 HDAC10 JUP APOA5 LRRC1 HSPA5 TSR1 GNRHR MAGEA10 RNF216 FAM222A AHI1 OGT TUBA4B CELA2B AMY2A AGA MAML2 MMS22L TMF1 ATP6V0D2 DGKB HTR1E CYB5D2 TIGIT CTCF CUX1 JARID2 CPA6 PHLPP1 GRID1 UBXN1 DMD DCTN2 PSD2 LMBRD2 SENP1 TSFM RBBP6 TAF8 GAPDH GRM6 NOTCH4 ZNF585B PRL PIF1 TARBP1 ZNF408 CD74 FAM171B PRKCE POLR3F ADAMTSL1 UBC HSPB1 FN1 CT45A5 LRP5 DVL2 SLC17A5 LCE1B GNG5 SLC7A6 ITGA1 SPOP GOT1 ARID1A KIF2B CACNA2D1 HLA-DPA1 WDR62 ATG4A CNGA3 DHCR7 COL5A3 TGFBR3 TTYH3 C1QB IL2 ZNF260 GDPGP1 IRAK4 NRXN1 UBE2L6 UBA7 CCDC39 PGLYRP4 FGFR4 EPHA8 BOC KIAA2013 MUC3A RYR2 ANK3 FUCA1 ASB13 CASQ1 PLA2R1 LOXL2 DARS2 GFPT1 PKD1L2 CDK11B PROCA1 KCNA3 HPX OR5D18 SPG11 MSH6 CHD7 CFHR1 EPDR1 KIF21A ADCY9 SLC25A53 ALDH6A1 MICAL1 GSTA3 EFHC1 RASGRP4 YME1L1 ADAT3 SUSD5 SPTBN4 FHIP2A UXS1 CEP41 OR10X1 DLST STK32C NAXD PRKAR2A IRS4 OR4A16 ARHGAP31 CFAP68 NAP1L2 FBLN1 HK2 DNAJC14 CEP20 SLC25A51 POU2F1 GAS2L2 SPCS2 PPP6R3 SMU1 H4C3 ZNF383 PLAA KLHDC7B PLCB4 CELSR3 GFOD2 ARSB SPACA3 GTF3C1 ZNF142 SMCP SORBS2 CDK10 TCF7L2 ZNF792 NHLRC2 NFIB CRLF1 PNPLA6 CHAD ATOSB NFKBIL1 ITIH4 ATAD3C FDX1 TMPRSS11F CYRIA SCN1A TMEM176B ZYX ZNF77 MRGPRX3 S1PR2 PDE1B OR6A2 RBCK1 PXN TRIM33 SLCO4A1 SOAT1 SULT1A1 POTEF AGR3 LRRC7 RELN PHLDA2 ESX1 CEP135 NLRC3 HNRNPL CREBRF C8orf76 PCDHAC2 RAB42 AFDN ANKRD52 ZEB1 GPR137 IQGAP1 SIPA1L3 OR51A4 TRMT6 ILDR2 VPS72 ABCB9 MCF2L2 CD86 ANKAR MAP3K5 ESRP1 CACNA1E ACACB NUP37 FER1L6 CCNE2 SAFB TKFC IDE NOS1 ZNF407 FAM193B PTPRD RGS7 PPP1R16B CHD4 SCN7A TAF6L ANTXR1 PIGR HEATR5B DICER1 OR9G9 FSD2 LRIF1 IL5RA MYCT1 CNPY1 ALPK3 OR5M8 GPAT4 GPR20 HAGHL METTL25B EYS FARSB TASP1 FAM135B PRIM2 PCARE ASAP3 CARMIL2 ABCC8 FHOD3 TUBAL3 MSX2 CNOT12 DYRK1B NPY PLCL2 SFPQ PTPRT GCK KANSL3 CALN1 GGTLC1 EXTL3 C1orf74 THSD7B GNB5 ALS2CL SLCO5A1 H3C3 CALHM5 ANKS4B ZMYM1 MTARC2 JCAD NDRG3 IL1R1 DDN MTR PPFIA2 RD3 C1orf87 PAQR7 GNAI3 KLHL20 KCNB1 CENPT ZNF254 C10orf53 KLHDC3 CDK16 TAS2R30 HOXA13 HIVEP2 ARHGEF11 ZSCAN21 CD1E SETDB1 RAP1GAP2 ACTL9 ZNF282 SS18L1 IL1R2 FAM111A VPS50 CRBN AHNAK BMS1 SLC9C2 OR4C6 MECP2 ACSL4 EXOC4 ZNF479 NOC2L RAD54L ECM1 CHRNA4 YJEFN3 RNPEPL1 MET EIF4ENIF1 PYGM CYP7B1 ARHGEF26 RGS3 KPRP DDX51 PPFIA4 ZNF736 IFT74 ARID4A CNTN4 AEBP1 HERC1 DOCK10 PNMA2 PRDM11 MYH10 ZRANB1 OR5L1 ARMC1 GBP5 MOCS1 UBP1 AFF3 ERBIN FLT4 YARS1 MS4A7 SLITRK5 NBPF1 TEDC2 IFNA16 TET3 RHD CLASP2 NUDCD3 ZNF717 VCAN TBC1D4 F2RL1 KLF5 OR8H3 DCLRE1A VPS13D NME1-NME2 CD80 RPRD2 SMARCA4 HLF KCNS2 LSAMP CUX2 RCSD1 INSRR SAMD9L ARHGAP29 TAAR5 CEP89 TRA2B SLC7A13 LARP4 FAM161B DIRAS2 DHX35 TUT7 SYNDIG1 TOPORS MALSU1 ZMYM6 IWS1 CATSPER1 PTPRA HSPB7 SPIRE2 UGT1A1 PAK4 SRSF5 ATRX SEC11A HMGCS2 ZNF730 DCHS1 FAM186B TECPR1 TMEM131 UBR4 CATSPERT ISLR2 PLXNA3 PRSS35 ZBTB11 CATSPER4 GATA3 AKR1E2 ATXN2 ZFYVE26 ATG9B STING1 ANKFN1 GRM5 NR4A1 DOC2A SFRP4 LEPR SLC16A13 ALCAM FZD1 GPR15 ALOX12 ITGB1 DEPDC5 XKR4 CSTF2 COL27A1 CREB5 TBC1D12 ACBD5 TACC2 TMEM102 HDAC5 NPC1L1 DNAJC13 NOP2 GRIA4 SART1 GLI3 KCNMA1 FAM86B2 ASZ1 STAG1 NFATC2 RNF39 HOXD10 BRCC3 ZHX1 L3MBTL3 OR5H2 FAT1 ALK PDK3 SORCS2 CHST10 RLIM TEX47 STX7 MAP3K4 TRHR TMEM201 RB1CC1 COBL SH3PXD2B REPIN1 OTOGL DNAH10 ADGRA2 AHR POTEC SCNN1A RPS6KL1 PSMG2 HIGD1A PRMT2IP CNTNAP3 P2RX3 B4GALT3 DISP1 MLLT1 NSL1 MYBL2 MMRN1 SNX25 DOK7 HMGCL CDHR5 REV1 PEAK1 JAK1 GJA8 CNTN5 POLR2A KRTAP5-5 MEN1 RANBP2 GPR132 ILKAP LRRC15 CAD CREBBP TGIF2 FMN2 MGAT3 DUOX2 CCDC30 TUBB1 SV2B FGF10 MS4A15 KRABD3 FAP CYFIP2 APOB ANKRD50 DSCAML1 PPHLN1 OR6K2 RNF169 ASCL1 SEMA3D BEGAIN TRPC6 CFAP100 PHACTR3 SYT17 PDK2 TRIM5 PLCD1 RHOBTB1 CPLANE1 USP31 AIFM2 SDF4 SLC4A5 MICAL2 ABCG8 CAMK2G DNAH11 PLAG1 CAPN11 KIF26B HSD3B2 CPNE4 OR10K1 PTPRO DOP1A HM13 ABCA3 GPLD1 GPRC5A TSGA13 ESF1 DACH1 MYH9 KCND2 USP10 MNT OBSL1 PITPNM1 CEP70 KRT18 LTAP1 ZNF512B CYP2U1 P2RY10 BBS1 TPO ZKSCAN3 BIRC6 CR1 EYA4 TTLL5 GRIN2A ALOX15 SLC39A1 CD209 LRRIQ4 SEC23B SLC5A8 ELAVL2 PSME3 HAUS3 UAP1L1 PRTG PTBP2 ZNF655 HNRNPA2B1 DEF6 RP1 CSPP1 ANO4 LHX8 MEMO1 NUP50 FARP2 OR52I2 MTCH2 PTCH1 SAMHD1 ILF3 GABRE KREMEN2 SMAP1 CETN2 ANKS1B DNMT3B HYAL2 TMEM26 THSD7A LRP1B TCHH XAF1 ZNF326 IGF2BP3 ZBTB38 ERMP1 OCM2 GNL1 NEDD4 PPP1R3A ALDH5A1 TRIP12 MAN2A1 CYP4Z1 URGCP KLHDC7A CCND1 MAP7 GALNT8 PALLD PODN SOX6 PLSCR2 TECPR2 CLCN1 PLS3 VPS13B FGF6 GPATCH8 TRIM62 C12orf42 RS1 REV3L NFX1 KRTAP4-8 SNRPA NLRP1 ALOX15B PAPPA2 KCNJ18 PDZD8 PNMA5 NR1H3 DVL1 ARHGEF2 KLHL31 FANCC LGR5 ANKRD12 KALRN CAND2 LYZL4 DHX16 SRRM2 FCN3 MXD1 RPS2 FZD3 CLIC1 ZNF19 TMEM123 CD3E STK3 SSRP1 RAD52 PLPPR1 DISC1 TRPM3 ANGPTL1 PPRC1 COL19A1 RHCG SLC6A9 TMEM106A BNC2 OS9 SPSB2 TBXAS1 NUP153 KRT4 NIBAN1 RAP1A CRACD POM121L12 TRIO POU3F2 LPAR4 UGGT1 RIMBP2 CPOX PHOX2A DGKA MMP25 GPATCH2 DNAH3 PLXDC1 ADIPOR1 PITPNM2 KIF4A MRM2 COQ7 USP1 PROS1 DEFB112 TRIM14 HASPIN MAML3 PPL DVL3 GLI2 RPS28 SDF2 IP6K1 NRDC HUS1 TRMT61B ZSWIM2 ING3 RASL10B OGDHL GMEB2 HAPLN1 FBLN2 HOXB9 DYNLRB1 EPHB2 PHOSPHO2 ARFGEF1 FOCAD TTC7B NCF2 OR51Q1 TUBB3 EIF4G2 RAB11A DYNC2H1 RNF214 ZNF280D EIF3I RADX WDR45 HIP1 DCC STIL CDH2 CGN SLC6A13 CRYGC FAM24B ATP6AP1 FLVCR2 SLC12A4 MCM4 UQCRC1 BMAL1 MYD88 C3 LMCD1 OR51A2 BCL11A LYN ABCB1 MYO7B CFAP251 MPV17 TUBA3D NUDT5 ZNF716 GRN GPRC5D PHRF1 HLA-E EFNB2 TPSG1 MYH1 RAD9A VPS52 TMEM97 CYP26A1 HVCN1 MEI1 BPIFC VNN2 DOCK6 CAPN9 CDH4 TBC1D9 CYREN OR51A7 HSPG2 SNTA1 OR12D3 AFTPH ATP8B2 PRPF4 FCRL4 MTBP ZC3H10 COL6A6 ACTN4 NTRK3 KHDC4 FDXACB1 HFE SYDE2 CACNA1S HERPUD2 GIMAP1-GIMAP5 CIMAP2 FXR1 MTOR C2CD3 FCRL1 SSTR5 SLC11A1 NOX4 EHMT2 INHBA LAMB2 CHST12 RBM25 SLF2 MYH2 RNF111 ZBTB3 ATRN MTCL3 CCDC6 GLRX2 GAL3ST3 SRRM1 EPAS1 EEF1A1 ENPP2 ADH4 SLC16A10 ALG1 ADGRA1 ZNF622 LAMA5 PPP1R18 SLC24A2 NOB1 ZNF251 TMEM215 SH3BP4 KMT5B SLCO4C1 WDR43 DAGLA CYTIP PPP2R2D SCN11A PRADC1 C16orf90 CP C1orf35 LCE1A FANCE NBPF15 CRIP3 FCRL3 GALNT17 MED12L PXDN TDRD10 ABL2 NAA35 STX3 TAS2R41 MAGEA11 PCDH9 CCL14 SLC25A13 SMC4 NFE2L3 PNPT1 ASGR2 TIGD5 JTB SLC10A3 AREG PIP5K1C ALDH1A1 ANKHD1-EIF4EBP3 ABCA2 PRODH2 SMOC1 CANX TRA2A PLPPR4 AMY2B TMUB2 ATP9A GPR158 ZIC4 ATP2B4 BAG4 ANKRD27 TRPC1 OXTR SH3GL3 OR8H2 RNF32 YLPM1 ILDR1 NCOR2 ZNF680 RNF181 ZFYVE16 LTA MYO6 PARG LGR6 MAP1S IVNS1ABP ITPR1 LARS2 ORC3 RAC1 KHSRP ATXN7L3 CHD2 NNT ICA1 CLBA1 CRB1 HIPK1 MSRB3 CALCR UBXN7 CTNND2 USP43 LIN9 TNRC18 OR51E2 DPPA3 H2AC16 USP30 COL24A1 MAPK4 ZAN JAKMIP1 DRC8 PLIN3 ARHGEF3 ANK1 CLDN4 FCHO1 EPHA2 CDK5RAP3 ANO2 CHRM2 KRT33B RILPL1 RFC5 SDR9C7 LIMK2 ALAS2 BAK1 SOX4 CARD11 OR4D9 H2BC15 HOOK3 PTGFRN TMEM125 ULK1 B4GALT7 MORC4 PTCRA C5orf46 PKD2L1 SLC35A2 CWF19L2 ZFX NCAPH2 OR10A6 EIPR1 RPN2 CTRB1 SOX3 PCLO GDF6 SEC61A1 PICK1 PPP2R5E PLEKHA6 YPEL4 PCMTD1 HIVEP3 TSHZ3 CRHR1 PUM1 CD1D CD14 SLC8A1 TPCN2 KDELR2 DMBT1 LRRIQ1 ZC3H6 IGSF10 DLEC1 RHBDL3 ZFAND2B TELO2 OTOF OR5T1 CCT3 AP1G1 CHD1 ZNF567 SRRM4 HEPHL1 PXT1 MBD1 RTL1 THAP8 BCLAF1 MAPK8IP1 GSTCD SMO SCD CORO6 MARCHF8 NCBP1 ATG13 MELTF CELF3 KEL PSMA1 ZNF821 RCN2 USP48 MAPK15 CUL9 SLC25A42 SECISBP2 SPAG17 CLIC4 SUSD4 ELAPOR2 TTLL4 FAM161A PAMR1 MSH4 CD1B COL4A2 IGHMBP2 CHLSN COL11A1 KLRB1 SPATS2 PLK1 MMP1 ELN OGA ATR MYLK DRD3 AVIL EHF STRC CNTN2 PYY ATP13A3 CDKN2B CSMD1 MAPK7 GRM3 ROS1 ATP6V0A4 ASTN1 OR52W1 PDPR RRP36 TRAPPC11 TCTN1 SUV39H2 PTPRZ1 KLC1 SPIN1 PLEKHG6 DENND4C CASP4 SERHL2 WWOX B4GALNT3 EIF3D SH2B3 CPA4 XPNPEP3 CCNI PARP8 NRXN2 PTPRF PRKD3 ZFP14 SFTPB SPAG5 DIS3 ANXA13 RP1L1 EEIG2 LTBP4 CELSR2 CNOT10 GMCL1 EEPD1 PGBD5 PGM5 ZMIZ1 HTT TREX2 RC3H1 BTNL2 WNT7A MERTK PTPRK MBNL3 PIK3CG CCDC92 VPS28 EXOSC3 MAPK8IP2 OR1M1 NPEPPS UACA PCSK7 DYTN LARP1B FERD3L PRKDC HCRTR2 SBF1 CCDC66 HOXC13 TMEM132A DNM2 NCKAP1L SLC28A3 P2RY12 ENPP1 DNAH1 LUZP4 IQCN IL36R ZFC3H1 PIGC BSN LRRC24 KCNK9 RGS14 PLXNB2 ZNF704 BHLHE23 COL4A4 LNPEP SERPINA6 EDAR NFATC3 E2F1 NPR1 ST6GALNAC3 RALGAPB RBM41 OR4X1 RASSF5 L3MBTL1 H2AC15 SF3B3 NTRK1 EML4 CD55 TSTD2 PCYT1A OTUD7B NCK1 IFFO1 RANGAP1 HECW1 NTRK2
